Source: Rummagene, which extracts columns of genes from supplementary tables. Genes are given as human symbols even where the study used another organism, and not in the table's order.

Genes (10): ANK2, ASXL1, AR, AXIN2, ATRX, APC, ACVR2A, ARID1A, ATM, ACVR1B
Column: CAS-110-1293-s002.xlsx-TableS1_target_seq-Table_S1_A_list_of_genes_analyzed_by_targetory_sequence
Caption: reported recurrent gene mutations.8, 9 A list of target genes is given in Table **S1**  Click here for additional data file

Genes (10): CASP8, CDK12, EIF4A2, DMD, BRCA2, BRAF, CTNNB1, EGFR, CDH2, CTCF
Column: CAS-110-1293-s002.xlsx-TableS1_target_seq-Unnamed_2
Caption: reported recurrent gene mutations.8, 9 A list of target genes is given in Table **S1**  Click here for additional data file

Genes (9): EPHA3, FAT2, ERBB4, KMT2D, ELF3, IDH2, FBXW7, EP300, GRIK3
Column: CAS-110-1293-s002.xlsx-TableS1_target_seq-Unnamed_3
Caption: reported recurrent gene mutations.8, 9 A list of target genes is given in Table **S1**  Click here for additional data file

Genes (9): KRAS, KMT2C, MAPK8IP1, MIER3, MLH1, LRRK2, MLH3, MAP2K4, LIFR
Column: CAS-110-1293-s002.xlsx-TableS1_target_seq-Unnamed_4
Caption: reported recurrent gene mutations.8, 9 A list of target genes is given in Table **S1**  Click here for additional data file

Genes (10): NAV3, MSH3, MSH2, NRAS, MSH6, MTOR, MUTYH, PCBP1, NOTCH3, PIK3CA
Column: CAS-110-1293-s002.xlsx-TableS1_target_seq-Unnamed_5
Caption: reported recurrent gene mutations.8, 9 A list of target genes is given in Table **S1**  Click here for additional data file

Genes (10): POLE, PMS2, PPP2R1A, SMC1A, SETBP1, PIK3R1, SMAD2, SMAD4, SETD2, PKHD1
Column: CAS-110-1293-s002.xlsx-TableS1_target_seq-Unnamed_6
Caption: reported recurrent gene mutations.8, 9 A list of target genes is given in Table **S1**  Click here for additional data file

Genes (9): TAF1, TGFBR2, SOX9, TCF7L2, TRIM55, TTN, TSHZ3, TSHZ2, TP53
Column: CAS-110-1293-s002.xlsx-TableS1_target_seq-Unnamed_7
Caption: reported recurrent gene mutations.8, 9 A list of target genes is given in Table **S1**  Click here for additional data file

Genes (14): STAT1, IFI6, OAS1, TAP1, IFITM1, IFIT1, IFITM3, IFIT3, ISG15, IRF9, IFITM2, JAK1, MX1, IFI35
Column: CAS-110-1293-s002.xlsx-Table_S7_IPA_IFN_sig-Unnamed_0
Caption: reported recurrent gene mutations.8, 9 A list of target genes is given in Table **S1**  Click here for additional data file

Paper: PMC6447836
